Source: Rummagene, which extracts columns of genes from supplementary tables. Genes are given as human symbols even where the study used another organism, and not in the table's order.

Genes (8): CD83 CLMP CXCL16 IL6ST MARCHF1 NCOA3 PTGER4 PTTG1
Column: EMS117977-supplement-Supplementary_Data2.xlsx-24_selected_GeneSets_Fig_5a-Unnamed_173
Caption: run the final BubbleMap analysis, we used a total of 24 selected gene sets (**Supplementary Data 2**)

Genes (8): CD28 CD86 CENPE HIVEP1 HLA-A RASA4 SLC16A6 SNRPB
Column: EMS117977-supplement-Supplementary_Data2.xlsx-24_selected_GeneSets_Fig_5a-Unnamed_174
Caption: run the final BubbleMap analysis, we used a total of 24 selected gene sets (**Supplementary Data 2**)

Genes (8): ABCA1 CD8A FADD HOXB9 IL6 PSMA3 RBL1 SENP6
Column: EMS117977-supplement-Supplementary_Data2.xlsx-24_selected_GeneSets_Fig_5a-Unnamed_175
Caption: run the final BubbleMap analysis, we used a total of 24 selected gene sets (**Supplementary Data 2**)

Genes (8): ABL1 AP2B1 CD9 FAM120AOS GZMA HES1 NFKBID REEP3
Column: EMS117977-supplement-Supplementary_Data2.xlsx-24_selected_GeneSets_Fig_5a-Unnamed_176
Caption: run the final BubbleMap analysis, we used a total of 24 selected gene sets (**Supplementary Data 2**)

Genes (7): BCL6 DAP3 IFNA16 IFNAR2 LENG1 PSMD4 RHOBTB2
Column: EMS117977-supplement-Supplementary_Data2.xlsx-24_selected_GeneSets_Fig_5a-Unnamed_177
Caption: run the final BubbleMap analysis, we used a total of 24 selected gene sets (**Supplementary Data 2**)

Genes (8): CD74 CDC42EP2 CPSF7 HBB IRS2 KIF3B PRX RNF213
Column: EMS117977-supplement-Supplementary_Data2.xlsx-24_selected_GeneSets_Fig_5a-Unnamed_178
Caption: run the final BubbleMap analysis, we used a total of 24 selected gene sets (**Supplementary Data 2**)

Genes (8): ACTR1B CD74 CDCP1 IER5 PLPP3 RAPGEF6 RSAD2 SLC2A3
Column: EMS117977-supplement-Supplementary_Data2.xlsx-24_selected_GeneSets_Fig_5a-Unnamed_179
Caption: run the final BubbleMap analysis, we used a total of 24 selected gene sets (**Supplementary Data 2**)

Genes (8): CASP4 CD226 CDHR3 CEBPD NOP14 OPCML PSMA4 RTP4
Column: EMS117977-supplement-Supplementary_Data2.xlsx-24_selected_GeneSets_Fig_5a-Unnamed_180
Caption: run the final BubbleMap analysis, we used a total of 24 selected gene sets (**Supplementary Data 2**)

Genes (8): CDC14A CDK14 EIF2S2 FAS IL23A NECTIN2 SAMD9L TAP2
Column: EMS117977-supplement-Supplementary_Data2.xlsx-24_selected_GeneSets_Fig_5a-Unnamed_181
Caption: run the final BubbleMap analysis, we used a total of 24 selected gene sets (**Supplementary Data 2**)

Genes (8): CEACAM19 CSF1 OGFR PODXL2 PSMC5 SAP30 SMAD3 STON2
Column: EMS117977-supplement-Supplementary_Data2.xlsx-24_selected_GeneSets_Fig_5a-Unnamed_182
Caption: run the final BubbleMap analysis, we used a total of 24 selected gene sets (**Supplementary Data 2**)

Genes (7): ALG6 ARL4A CENPL DSG2 SCO1 SLC2A6 TAP1
Column: EMS117977-supplement-Supplementary_Data2.xlsx-24_selected_GeneSets_Fig_5a-Unnamed_183
Caption: run the final BubbleMap analysis, we used a total of 24 selected gene sets (**Supplementary Data 2**)

Genes (8): CENPV FAS MSC PSME2 SCT SDC4 SRI TOR1AIP2
Column: EMS117977-supplement-Supplementary_Data2.xlsx-24_selected_GeneSets_Fig_5a-Unnamed_184
Caption: run the final BubbleMap analysis, we used a total of 24 selected gene sets (**Supplementary Data 2**)

Genes (7): CD209 IFIH1 KRTAP13-1 LYSMD2 MERTK SDC3 SRPX2
Column: EMS117977-supplement-Supplementary_Data2.xlsx-24_selected_GeneSets_Fig_5a-Unnamed_185
Caption: run the final BubbleMap analysis, we used a total of 24 selected gene sets (**Supplementary Data 2**)

Genes (8): ARHGAP5 CFH CSF2RB IL15RA PCDHB12 PSMA7 RABAC1 SERPINI1
Column: EMS117977-supplement-Supplementary_Data2.xlsx-24_selected_GeneSets_Fig_5a-Unnamed_186
Caption: run the final BubbleMap analysis, we used a total of 24 selected gene sets (**Supplementary Data 2**)

Genes (8): CFHR2 CTSV GGNBP2 MSANTD4 PCDH8 SETDB2 ST3GAL5 TNIP2
Column: EMS117977-supplement-Supplementary_Data2.xlsx-24_selected_GeneSets_Fig_5a-Unnamed_187
Caption: run the final BubbleMap analysis, we used a total of 24 selected gene sets (**Supplementary Data 2**)

Genes (8): BCL3 C1R CHAC1 DCTN4 MED19 PCBP4 PCDH11Y SGCB
Column: EMS117977-supplement-Supplementary_Data2.xlsx-24_selected_GeneSets_Fig_5a-Unnamed_188
Caption: run the final BubbleMap analysis, we used a total of 24 selected gene sets (**Supplementary Data 2**)

Genes (8): CASP3 CHD3 CTSF HDC MSN PANX1 PCDHB3 SH3BP2
Column: EMS117977-supplement-Supplementary_Data2.xlsx-24_selected_GeneSets_Fig_5a-Unnamed_189
Caption: run the final BubbleMap analysis, we used a total of 24 selected gene sets (**Supplementary Data 2**)

Genes (7): ARHGAP8 CLTA CMKLR1 FAT2 FJX1 PHF12 SLC25A22
Column: EMS117977-supplement-Supplementary_Data2.xlsx-24_selected_GeneSets_Fig_5a-Unnamed_190
Caption: run the final BubbleMap analysis, we used a total of 24 selected gene sets (**Supplementary Data 2**)

Genes (7): CD74 CHKA E2F5 EDN1 LTB NFKBIA PSMB10
Column: EMS117977-supplement-Supplementary_Data2.xlsx-24_selected_GeneSets_Fig_5a-Unnamed_191
Caption: run the final BubbleMap analysis, we used a total of 24 selected gene sets (**Supplementary Data 2**)

Genes (7): CHN2 EIF1 FGA PSMD6 TMT1B TNIP1 TNNI3
Column: EMS117977-supplement-Supplementary_Data2.xlsx-24_selected_GeneSets_Fig_5a-Unnamed_192
Caption: run the final BubbleMap analysis, we used a total of 24 selected gene sets (**Supplementary Data 2**)

Genes (8): BMP2 CHST7 GATA3 KMT5A LTA NCF4 SLFN5 ST8SIA4
Column: EMS117977-supplement-Supplementary_Data2.xlsx-24_selected_GeneSets_Fig_5a-Unnamed_193
Caption: run the final BubbleMap analysis, we used a total of 24 selected gene sets (**Supplementary Data 2**)

Genes (7): CEACAM1 CHIC2 CHSY3 DUSP4 KIF2A SOX10 XCL1
Column: EMS117977-supplement-Supplementary_Data2.xlsx-24_selected_GeneSets_Fig_5a-Unnamed_194
Caption: run the final BubbleMap analysis, we used a total of 24 selected gene sets (**Supplementary Data 2**)

Genes (7): CILP2 IL2RB KIF2B MX1 NOL4 PDLIM5 PDPN
Column: EMS117977-supplement-Supplementary_Data2.xlsx-24_selected_GeneSets_Fig_5a-Unnamed_195
Caption: run the final BubbleMap analysis, we used a total of 24 selected gene sets (**Supplementary Data 2**)

Genes (7): ARSG CKB EZR ICOSLG RELB TUBGCP4 VAMP5
Column: EMS117977-supplement-Supplementary_Data2.xlsx-24_selected_GeneSets_Fig_5a-Unnamed_196
Caption: run the final BubbleMap analysis, we used a total of 24 selected gene sets (**Supplementary Data 2**)

Genes (8): CLEC1A FOXJ2 GFPT2 GLI3 IL18BP PSMB1 SLC25A37 SMIM5
Column: EMS117977-supplement-Supplementary_Data2.xlsx-24_selected_GeneSets_Fig_5a-Unnamed_197
Caption: run the final BubbleMap analysis, we used a total of 24 selected gene sets (**Supplementary Data 2**)

Genes (7): ARVCF CD207 ERLN KLF2 PARP8 ZNF397 ZNFX1
Column: EMS117977-supplement-Supplementary_Data2.xlsx-24_selected_GeneSets_Fig_5a-Unnamed_198
Caption: run the final BubbleMap analysis, we used a total of 24 selected gene sets (**Supplementary Data 2**)

Genes (7): ARID5B CDK6 NDUFS1 PRLR PSMA8 SORT1 TNC
Column: EMS117977-supplement-Supplementary_Data2.xlsx-24_selected_GeneSets_Fig_5a-Unnamed_199
Caption: run the final BubbleMap analysis, we used a total of 24 selected gene sets (**Supplementary Data 2**)

Genes (7): ABCB9 APOL6 CGAS RORC SERPINB8 SOS1 UBE2I
Column: EMS117977-supplement-Supplementary_Data2.xlsx-24_selected_GeneSets_Fig_5a-Unnamed_200
Caption: run the final BubbleMap analysis, we used a total of 24 selected gene sets (**Supplementary Data 2**)

Genes (7): ACTG1 KLC2 MXD1 SP100 STAT4 TTC32 UBE2H
Column: EMS117977-supplement-Supplementary_Data2.xlsx-24_selected_GeneSets_Fig_5a-Unnamed_201
Caption: run the final BubbleMap analysis, we used a total of 24 selected gene sets (**Supplementary Data 2**)

Genes (5): CD1E CLEC6A CXADR KANSL1L SP140
Column: EMS117977-supplement-Supplementary_Data2.xlsx-24_selected_GeneSets_Fig_5a-Unnamed_203
Caption: run the final BubbleMap analysis, we used a total of 24 selected gene sets (**Supplementary Data 2**)

Genes (5): AP2S1 CLEC7A LEPR SMC6 ST3GAL6
Column: EMS117977-supplement-Supplementary_Data2.xlsx-24_selected_GeneSets_Fig_5a-Unnamed_204
Caption: run the final BubbleMap analysis, we used a total of 24 selected gene sets (**Supplementary Data 2**)

Genes (5): CLMN PCDH12 PSMB11 STAT2 TNFRSF9
Column: EMS117977-supplement-Supplementary_Data2.xlsx-24_selected_GeneSets_Fig_5a-Unnamed_205
Caption: run the final BubbleMap analysis, we used a total of 24 selected gene sets (**Supplementary Data 2**)

Genes (5): ARF1 CMTM8 DDR1 ROPN1B STX16
Column: EMS117977-supplement-Supplementary_Data2.xlsx-24_selected_GeneSets_Fig_5a-Unnamed_206
Caption: run the final BubbleMap analysis, we used a total of 24 selected gene sets (**Supplementary Data 2**)

Genes (5): CNR2 DYNLT2B IFNA5 NCF1 WRAP53
Column: EMS117977-supplement-Supplementary_Data2.xlsx-24_selected_GeneSets_Fig_5a-Unnamed_208
Caption: run the final BubbleMap analysis, we used a total of 24 selected gene sets (**Supplementary Data 2**)

Genes (5): COL27A1 NRXN3 TAPBP TDRD7 TIFA
Column: EMS117977-supplement-Supplementary_Data2.xlsx-24_selected_GeneSets_Fig_5a-Unnamed_209
Caption: run the final BubbleMap analysis, we used a total of 24 selected gene sets (**Supplementary Data 2**)

Genes (5): COPRS DYNLL1 ERN1 LIG4 TJP1
Column: EMS117977-supplement-Supplementary_Data2.xlsx-24_selected_GeneSets_Fig_5a-Unnamed_210
Caption: run the final BubbleMap analysis, we used a total of 24 selected gene sets (**Supplementary Data 2**)

Genes (5): COTL1 HLA-DRB1 IFNA6 TLK2 UBD
Column: EMS117977-supplement-Supplementary_Data2.xlsx-24_selected_GeneSets_Fig_5a-Unnamed_211
Caption: run the final BubbleMap analysis, we used a total of 24 selected gene sets (**Supplementary Data 2**)

Genes (5): CELSR1 COX6B2 CTSD PNKD TMEM184B
Column: EMS117977-supplement-Supplementary_Data2.xlsx-24_selected_GeneSets_Fig_5a-Unnamed_212
Caption: run the final BubbleMap analysis, we used a total of 24 selected gene sets (**Supplementary Data 2**)

Genes (5): CP DCTN6 PCDHB2 PTMS TMEM219
Column: EMS117977-supplement-Supplementary_Data2.xlsx-24_selected_GeneSets_Fig_5a-Unnamed_213
Caption: run the final BubbleMap analysis, we used a total of 24 selected gene sets (**Supplementary Data 2**)

Genes (5): CRABP2 ERAP1 TNF TNFSF10 ZAP70
Column: EMS117977-supplement-Supplementary_Data2.xlsx-24_selected_GeneSets_Fig_5a-Unnamed_214
Caption: run the final BubbleMap analysis, we used a total of 24 selected gene sets (**Supplementary Data 2**)

Genes (619): ABCA9 ABCD4 ABHD2 ACE ACOD1 ACVR1C ACVR2A ADAMTS13 ADAMTS16 ADAMTSL2 ADD3 ADGRV1 ADH1C ADPGK AGPAT5 AGR2 AKT2 ALDOC AMIGO2 AMOTL2 ANO3 ANXA7 ANXA8 AP1AR AP2M1 APOL2 AQP4 AQP9 ARAF ARG1 ARG2 ARHGAP5 ARHGEF12 ARK2N ARPC4 ASPA ASS1 ATF4 ATP13A3 ATP6V0C ATP6V1A ATP6V1H ATP8B2 AURKA BBX BCR BCS1L BHLHE40 BID BLID BMP4 BMP7 BNIP3L BZW2 C12orf57 C3 C8A CA12 CA14 CA6 CA7 CABLES1 CACNA1D CADM2 CAP2 CAPG CARD16 CARS1 CASQ1 CASR CBFA2T3 CBX3 CCDC107 CCL3L1 CCL7 CCN2 CCND2 CCNG1 CCNH CCNL1 CCR1 CCS CD274 CD34 CD3E CD44 CD5 CD6 CD9 CDC14A CDC5L CDC6 CDK2 CDK2AP1 CDK5 CDK6 CDK9 CDO1 CEBPD CEL CEMIP CEP95 CERS4 CHD2 CHRNB2 CIC CIITA CILK1 CKLF CLDN6 CLIC1 CLSTN3 CNBP CNP COL13A1 COL14A1 COL8A1 CORO1C COX19 CPNE8 CPVL CRIPTO CRYZL1 CSRP2 CST9L CSTF1 CTCF CTNND2 CTSL CUL7 CXCL13 CXCL16 DAB2 DAGLA DBR1 DCLK2 DEFA5 DEFB127 DEPP1 DES DHPS DHRS7C DHX34 DICER1 DMD DNAJA1 DNAJB5 DNAJB9 DNAJC3 DRC7 DSC1 DYNLRB2 E2F3 E2F4 EEF1A1 EEF1B2 EGF EGR2 EHF ELL3 ELMOD1 ELOVL6 ENO3 ENOPH1 ENSA EPB41L4A EPHA3 ETV1 EXT1 EYA1 EYA2 F2R FAM117B FAM76B FBXO32 FES FGB FHOD1 FIS1 FKRP FMN1 FOXA1 FOXL2 FOXP1 FRMD4A FTCD FZD10 GALNT16 GAS6 GBP3 GCDH GH1 GLRB GMFB GMNN GMPPB GNAI1 GPAM GPC3 GPC4 GPR176 GPR18 GPR35 GREM1 GRHL2 GRIN3B GSN GSPT2 GSTA3 GSX1 GTF2IRD1 GTF3C4 H2AC6 H4C14 HABP2 HADH HAUS4 HCCS HECTD3 HEPACAM HIVEP3 HLA-C HLA-DPB1 HLA-DRA HLA-G HMGA1 HNRNPA0 HNRNPA3 HOXB8 HOXB9 HOXC10 HOXC11 HOXC5 HPS4 HSPA8 HSPD1 IBSP IDE IFI35 IFNAR2 IGF1 IGF2BP1 IGFALS IGFBP6 IGFLR1 IHH IKBKB IKZF1 IL13 IL18BP IL18RAP IL20 IL23A IL26 IL6R ING4 INSL4 INSR IRF1 IRX4 ISCU ISL1 ITGA3 ITGB2 JADE1 JAGN1 JAKMIP1 JUN KCNA6 KCNJ15 KCNMA1 KCNN3 KDM6A KIF20A KIF2A KIZ KLF8 KLK6 KLRC4-KLRK1 KLRD1 KMT5A KPNA5 LAMA5 LAS1L LCLAT1 LCOR LECT2 LHFPL2 LOXL3 LPL LPXN LRRC42 LTB LTF MAGED1 MAN2B1 MAP2K5 MAP3K19 MAP3K7 MAZ MBNL1 MBP MC2R MCAM MCEMP1 MCM2 MCM3 MCM4 MCM7 MDGA2 MDP1 MED31 MESP1 MGLL MIP MITF MLC1 MPC2 MPRIP MREG MRPL22 MRPL39 MRPS26 MRPS6 MSC MTA2 MTARC2 MVK MYH10 MYLK MYLK3 MYO1G NADK2 NAMPT NAV3 NCEH1 NCOA1 NCOA5 NCSTN NDEL1 NDST1 NDUFA6 NDUFC1 NDUFS1 NDUFS2 NEURL1 NEUROG3 NFIA NFIX NFKBIA NFKBID NFYC NINJ1 NIPA1 NKAIN1 NKX2-1 NMT1 NPHP1 NR4A1 NR4A2 NR4A3 NRG1 NRGN NSF NTRK1 NUP205 NUP93 NXPH1 NXPH4 OPTN OR4X1 OR8U3 OSMR OSR2 OSTM1 P4HB PAFAH1B1 PAK1 PAK2 PALLD PALM2AKAP2 PAX2 PAX6 PCBP4 PCDH9 PCDHGC3 PCLAF PCLO PCSK5 PDCD1LG2 PDGFB PDPN PEAR1 PELI1 PGAM1 PGAM2 PGK1 PGLYRP3 PGLYRP4 PGM1 PIAS1 PIK3R2 PITPNC1 PKD1 PKD2L2 PKDREJ PLA2G2A PLBD2 PLK1 PNKD POFUT1 POLR1G POLR3G PON3 POU2AF1 POU4F1 POU4F3 PPCS PPM1D PPM1J PPP1R12A PPP1R9B PPP3CC PRDX3 PRDX4 PRELP PREX1 PRKCB PRKX PRMT2 PROM2 PRR11 PRR7 PRRC2C PRRX1 PRX PSMA1 PSMA2 PSMD4 PTHLH PTPN21 PUDP PURA PURB PXDN QSOX2 RAB17 RAB27A RAB3GAP2 RAB3IL1 RAB5C RAB6A RAD21 RAF1 RAI1 RAP1GAP RASGRP1 RASGRP3 RBCK1 RCC1L RCN2 RDH16 RET RETREG1 RFX3 RGN RGPD5 RHOBTB1 RILPL1 RIMS4 RING1 RND1 RPL12 RPL23 RPL35A RPS11 RSAD2 RTL3 RUNX1T1 RUNX3 S100A9 S100PBP S1PR1 SACK1H SALL1 SCARB2 SCRT2 SDHAF4 SEC14L1 SECTM1 SELL SEMA3F SERINC3 SERPINB2 SERPINB3 SERPINB9 SERPIND1 SESN3 SFN SGK2 SH3PXD2B SH3TC2 SHANK1 SHANK2 SHKBP1 SHTN1 SLA2 SLC15A2 SLC1A7 SLC25A52 SLC2A10 SLC37A4 SLC48A1 SLC5A4 SLC6A1 SLCO4C1 SMTN SNAP23 SNX25 SOX14 SOX9 SP110 SPI1 SPN SPRY4 SPTA1 SPTB SPTLC1 SRRM4 ST8SIA1 ST8SIA2 STMN1 STON2 SUN2 SURF2 SYK SYT16 SYTL4 TAF5 TBL1XR1 TBL3 TBX3 TCF7L1 TEAD1 TEAD4 TENT4B TEX101 TFAP2B TFDP2 TGFBR3 THBD TIMM13 TIMM8A TIPIN TLE4 TLR4 TM4SF1 TMEM102 TMEM176A TMEM8B TMEM9B TMLHE TNF TNFRSF10B TNFRSF11A TNFRSF13C TNFRSF1A TNFSF9 TNS2 TOLLIP TOR1AIP2 TPST2 TRAF3IP3 TRDN TRIM16 TRIM2 TRIM3 TRIM8 TRMO TRPC3 TRPV1 TSC22D2 TSC22D3 TSGA13 TSPAN5 TSPOAP1 TTN TUBGCP2 TWF1 UBA52 UBE2E3 UBE2V1 UBL4A UBR5 ULK1 UNC119 UNC13D UQCRC1 UQCRFS1 UQCRH USP53 VAMP3 VARS2 VGF VPS11 VSTM4 WFDC10A XCL1 ZC3HAV1 ZCCHC7 ZCCHC8 ZEB2 ZFP36L2 ZIC1 ZNF385D ZNF395 ZNF407 ZNF763 ZNF800
Column: EMS117977-supplement-Supplementary_Data2.xlsx-6235_preselected_GeneSets-Unnamed_202
Caption: run the final BubbleMap analysis, we used a total of 24 selected gene sets (**Supplementary Data 2**)

Genes (611): AAMP ABCA1 ACAA2 ACSL4 ACTB ACTN4 ACTR1A ACVR1 ADAM28 ADAMTS15 ADAMTS17 ADARB1 ADGRF4 ADGRF5 ADGRG3 ADGRG5 ADM ADRA1A ADRA2A AFG2B AIFM2 AK2 ALX4 AMDHD2 ANK2 ANKRD13B ANXA10 APPBP2 APPL2 AQP5 AQP6 ARAP2 ARHGAP1 ARHGAP24 ARHGAP6 ARHGEF2 ARID5A ARID5B ARL3 ARL6IP1 ARMC1 ASB13 ASGR2 ASPHD1 ATG4C ATP11C ATP5MF ATP6V0E1 ATP6V1A ATP6V1H B2M B3GALT1 B3GNT2 BCAP31 BCL10 BECN1 BMPER BPHL BRCA1 BTBD2 BTG4 BTK C1orf50 C4A C6orf62 CACNA1C CACNA2D2 CACNA2D3 CACNB2 CADM1 CADPS2 CALCRL CAPN2 CAPN3 CAPRIN1 CBFA2T2 CBFB CCAR1 CCL20 CCL24 CCL3L3 CCL8 CD1E CD3G CD4 CD9 CDC14A CDC34 CDC37 CDC42 CDC5L CDK4 CDK6 CDK8 CDKN1A CEBPG CELF3 CETN3 CFH CFL2 CHD2 CHD7 CHEK1 CHRND CIART CILK1 CIRBP CLCN7 CLEC4C CLEC4D CLEC6A CLIC1 CLU CNNM3 COA6 COBL COL14A1 COL15A1 COL4A2 COPB2 COX6B1 COX7A1 COX7B2 CPD CPNE1 CPOX CRABP2 CREB3L1 CREB5 CREBRF CRTC2 CRY1 CSAD CTSZ CUEDC2 CXADR CXCL11 CXCL16 CXCR4 CYB5A CYCS CYP1A2 DCN DCTN4 DDX3X DGCR8 DKC1 DMBT1 DNAJA2 DNMT1 DNMT3A DOCK7 DOK5 DPH3 DRAM1 E2F3 E2F5 EBNA1BP2 EDA EDC4 EDIL3 EIF4E ELAVL2 ELOVL6 ENPP1 EPB42 EPS8 ERBB4 ERGIC3 ERI1 ERLIN2 ESCO1 ESRP2 EVC EVI5 EYS FABP7 FAM184A FBXO30 FBXO36 FBXW2 FCGR3A FCN2 FCN3 FECH FGA FGFR2 FHL1 FMO1 FMR1 FN1 FNDC1 FOS FOSL2 FSCN1 FSCN2 FSTL4 FZD10 G0S2 GADD45A GAST GBP2 GCK GCNT2 GEM GEMIN4 GJD2 GLUD1 GNA13 GNB1 GNG11 GNG12 GNG8 GPC1 GPC4 GPR12 GPR137B GPR183 GPR52 GRIN3B GSC GSTA1 GTF2A1 GTF2I GTPBP3 H1-0 H2AC25 H3C1 H4C1 H4C8 HACE1 HBP1 HDAC9 HDLBP HGF HILPDA HIP1R HIPK2 HIVEP2 HLA-DMB HLA-DPA1 HMGA1 HMGA2 HMGB2 HMGCS1 HNRNPA0 HOXB8 HOXB9 HOXC10 HRG HSD11B1L HTT HYDIN ICMT IFNA16 IFNA17 IFNW1 IGF2 IGFALS IGL IKBKB IL18 IL1A IL2 IL22 IL23A IL2RG IL34 IL6R IL7 ILDR1 INPP5K IP6K2 IRAK2 IRAK3 IRX6 ITGB4 JADE1 JOSD1 KANK1 KANSL1L KAZALD1 KCNK2 KCNN4 KCNQ5 KDM6A KIF13A KIF1B KIF3C KIF5C KLHL20 KLHL22 KLHL35 KLK8 KPNB1 KRT19 KRT85 LAIR1 LAMB1 LAMP2 LAT LBX1 LCLAT1 LDLRAD4 LEFTY2 LGALS3BP LGR5 LIN7B LPL LPXN LRIG1 LRRC57 LRRFIP2 LTC4S LYN LYPD3 MAF MAFK MAP10 MAP2K3 MAPK13 MAPKAP1 MBNL2 MC3R MCM2 MEF2A METAP2 MGLL MGST1 MMP11 MMP14 MOSMO MOSPD2 MOV10 MRPL36 MRPS9 MSN MST1R MSX1 MT1HL1 MT4 MTMR1 MUC5B MUS81 MYBL1 MYH10 MYH6 MYL9 MYLIP NAE1 NAGLU NARF NCKIPSD NCOA6 NDUFB5 NDUFB9 NDUFS2 NEBL NEDD4 NEDD4L NEMP1 NFATC3 NFE2L1 NFIL3 NFIX NFKBID NGFR NHS NINJ2 NKAP NKX2-1 NKX3-1 NME7 NOP10 NR3C1 NR4A3 NR6A1 NRG1 NRG2 NRIP3 NRK NTF3 NTRK1 NUCLEOLIN NUDCD1 NUDT4 NUP58 NXPH1 OAZ3 OR2B2 OR2C1 OR5D13 OR5M3 OSMR OSR1 OTX2 P2RX3 P2RY14 PACS1 PAK1 PAK6 PANK3 PAPPA PAPSS1 PAWR PAX1 PAX3 PAX6 PAX7 PAX8 PCDH1 PCDH7 PCDH8 PCDHAC2 PCK1 PDCD10 PDGFB PHF6 PHKA2 PHKB PIGR PIP4K2B PKD1 PKD2L1 PKMYT1 PKP2 PLA2G2F PLAGL1 PLCB1 POLD4 POLR1G POLR3G POU4F1 POU4F3 PPARA PPIL3 PPM1E PPM1F PPM1J PPM1L PRELID3A PRKCG PRKRA PSMA2 PSMC4 PSMD4 PTBP3 PTGES PTGS2 PTPRE PTPRH PTPRK PTTG1 PURA PURG PYHIN1 RAB12 RAB2A RAB33A RAB3IP RABEP1 RAD51AP1 RANBP1 RANBP2 RARS2 RASA1 RASL10B RB1 RBM14 RBM39 RGPD5 RGS2 RHBDF2 RHOB RHOQ RIDA RIF1 RIMS3 RNF128 RNF144B RNF146 RNF151 ROM1 RPL10 RPL13A RPL6 RPS12 RPS27 RRAS RUNX1T1 RUSC1 S100A12 S100A13 SACK1G SARS2 SAT1 SDC4 SDHAF2 SEC16B SEC24C SEC62 SEMA4A SERPINA5 SERPINB3 SESN2 SFPQ SHANK3 SHC3 SIAH3 SIX3 SLC1A6 SLC25A3 SLC26A5 SLC4A1 SLC66A3 SLC67A1 SLC6A17 SLC7A10 SLCO1C1 SLITRK4 SMARCA1 SMPDL3B SMS SNAPIN SNRPD1 SNX10 SNX16 SOD1 SORBS1 SORL1 SOX12 SOX14 SOX2 SOX5 SP140 SP4 SPRY2 SRI SRP9 SRSF7 SSMEM1 STAB2 STAP2 STAT1 SUZ12 SYK SYT12 SYT17 TANC2 TBCC TEAD3 TFPI TGFB1 TGFBR1 TGOLN2 THUMPD2 TLE6 TMEM108 TMEM158 TMEM182 TMEM67 TMEM70 TMEM95 TMSB4Y TNFRSF11B TNFRSF8 TNIP1 TNS2 TOMM40 TPP2 TRAPPC11 TRDN TRIB2 TRIM22 TRPC4 TRPM2 TRPM4 TRPV6 TSPO TSR1 TTC7A TYW1B UBE2H UBE2R2 UBE2W UBE3A UBR4 UBXN10 UBXN4 UGCG VCAM1 VCP VGF VN1R3 VPS37A WDFY3 WDR74 WDR75 WDR93 WDTC1 WFDC5 WNT11 XPOT ZC3H12A ZC3H6 ZFY ZNF185 ZNF609 ZNF675 ZNF792 ZNF804A
Column: EMS117977-supplement-Supplementary_Data2.xlsx-6235_preselected_GeneSets-Unnamed_203
Caption: run the final BubbleMap analysis, we used a total of 24 selected gene sets (**Supplementary Data 2**)

Genes (611): AAMP ABCA1 ABCB11 ABCB7 ACE ACP3 ACTC1 ACVR1 ACVR1B ACVR2A ADAM10 ADAM8 ADAMTS18 ADCY8 AHNAK AKR1C3 ALDH3A1 AMMECR1 ANGPTL4 AP1G2 AP1M1 AP1S2 AP2S1 APOBEC4 APP ARHGAP4 ARHGEF15 ARHGEF6 ARID4B ARL5B ARMC7 ARNT2 ARPC2 ARPC4 ARRDC3 ASPH ASPHD1 ASS1 ATF2 ATG3 ATG9B ATP5F1E ATP6V1D ATP6V1F ATP7A ATXN7L2 AURKA AVPI1 B4GALT1 BANP BATF3 BCAS1 BCL2A1 BMI1 BMP2 BOK C1S C1orf210 C1orf54 C5 CA2 CAB39 CACNA2D2 CACNG3 CACNG8 CADM2 CAMK1 CAMK1G CAMSAP1 CAND1 CAPRIN2 CAPZA1 CASP1 CASQ2 CAVIN2 CCL11 CCL16 CCL21 CCR1 CCR4 CCR5 CCR7 CCT6A CCT8 CD207 CD247 CD28 CD36 CD40 CD40LG CD55 CDA CDC14B CDCP1 CDK13 CDK6 CDK8 CDK9 CDKN1B CDKN2B CDKN2D CFDP1 CFL1 CFP CFTR CHRDL1 CHUK CIAO1 CLASP1 CLDN10 CLDN2 CLEC7A CLTRN CNN1 CNN3 CNR1 COL15A1 COL16A1 COL4A2 COL5A1 COX7A2 COX8A COXFA4L3 CP CPE CPT1A CRB3 CRIP2 CRLF1 CROCC CRY1 CTCF CTSB CTSC CUL1 CXCL1 CXCL9 CXCR4 CYB5D2 CYB5R3 CYP27A1 CYRIB CYSLTR1 DCUN1D1 DDIT3 DDX17 DDX21 DDX50 DEFA3 DEPP1 DHX58 DKC1 DMTN DPY30 DPYD DPYSL2 DUOX2 DUSP6 DVL1 DYRK4 E2F3 E4F1 EFTUD2 EGR1 EGR2 EHD4 EIF4G1 EIF4G2 EIF4H ELF4 ELL2 ELMO1 EMID1 ENHO EPS8L1 ERCC4 ERGIC3 ESD ESR1 EVPL EZR F10 FAM184A FAM3D FAM76B FAP FBXO27 FBXO5 FBXW7 FCER1G FDFT1 FEV FFAR2 FFAR4 FGD2 FGF7 FIBP FKBP1A FKBP4 FNBP1L FOSL1 FOXP1 FOXP2 FUT1 FXYD5 FZD6 GABARAPL1 GABARAPL2 GABRG2 GAN GARIN4 GCG GCGR GCH1 GLMN GLRB GNAO1 GOLPH3 GPI GPX1 GSDMA GSX1 GTF2F1 GTF3C2 GYS1 H4C1 HAAO HACL1 HAS2 HAUS4 HCAR3 HDAC3 HIC2 HLA-A HLA-DRB4 HLA-F HMBOX1 HMGA1 HMGCS2 HMGN5 HMGXB4 HNF4A HNRNPA2B1 HNRNPK HNRNPU HOXA10 HOXB7 HOXC6 HRH3 HSPB2 HSPB7 HTR3D ICMT ID2 ID4 IDH1 IER3 IFIH1 IFNG IFT54 IGF2BP1 IGFBP6 IL10 IL23A IL27 IMPDH1 INTS8 IP6K3 IRAK1 IRF8 ITGB1 ITM2A IVNS1ABP JADE1 JAK2 JMY KAT6A KAT7 KCNAB1 KCNC4 KCNH1 KCNH5 KCNQ1 KCNQ5 KDM2A KDM5B KIF1C KIF2B KIF5A KL KLF6 KPNB1 KRCC1 KRIT1 KRT6A KRT7 KRT84 KRTAP1-5 KRTAP11-1 KRTCAP2 LCLAT1 LCOR LDB2 LEPR LGMN LIMD2 LIN7B LMNA LPL LRIG2 LRRC31 LRRC37A LRRN2 LTA LUM LYSMD2 MAN2A1 MAN2B1 MAP3K6 MAP4K3 MAPRE1 MAX MAZ MB MBNL1 MC4R MCCC2 MCM2 MCM3 MCM4 MCM8 MDH1 MDM2 MED13 MICALL1 MMP17 MMP2 MOSMO MPRIP MPZL2 MRAS MRPL33 MRPS10 MS4A6A MSH6 MSI1 MTMR11 MTRF1L MUS81 MXRA8 MYH14 MYLIP MYO16 NAA25 NAPSA NCAPG NCOA3 NDST4 NDUFS5 NDUFV1 NEDD9 NEXMIF NFIB NFIL3 NFKBIZ NFX1 NLE1 NOL4 NOSIP NR4A3 NR6A1 NRIP1 NT5M NTF3 NUCLEOLIN NUDCD1 OLIG2 OPRM1 OR2T33 OR5D16 OR5M8 ORC4 OTX2 OXSR1 P4HA1 PACSIN3 PAFAH1B1 PAFAH2 PAK4 PAK5 PAK6 PALLD PAX2 PAX6 PAX8 PCBP1 PCBP4 PCDH7 PCDH9 PCDHAC1 PCOLCE PCTP PDCD1 PDE7B PDP1 PEBP1 PGLYRP4 PHB2 PHF11 PHF6 PHF7 PIDD1 PINX1 PIP4K2A PLAAT2 PLAU PLCB1 PLCG2 PLOD2 PLXNA2 PMPCA POLR1G POLR3F POPDC1 POU4F1 PPIB PPM1D PPM1E PPM1J PPP1R14D PPP3CB PPRC1 PRDM10 PRKAG1 PRKCG PRKCZ PRKRIP1 PROCA1 PRR14L PRRC2A PSMA3 PSMA8 PTGES2 PTH1R PTPRN PUM2 R3HDM1 R3HDML RAD18 RANBP9 RANGAP1 RANGRF RASEF RASGRP3 RB1 RBCK1 RBM15B RBM26 RBP4 RBPJ RELA RENBP RFLNA RFX4 RFX6 RGS2 RHOC RHOG RHOT1 RILPL2 RIPK3 RNF10 RNF13 RNF135 RPL10 RPL39 RPS13 RPS29 RPS3A RPS4Y2 RPS6KB2 RUNX1T1 S100A9 SACM1L SAP30 SBF2 SCFD1 SCML2 SCN7A SCN9A SCPEP1 SEC61B SEMA3A SERP2 SERPINB4 SETD7 SFT2D2 SFTPD SHC1 SHH SIAH2 SIAH3 SLC12A4 SLC16A1 SLC17A7 SLC25A17 SLC25A26 SLC25A29 SLC25A4 SLC35B3 SLC43A1 SLC6A14 SLC6A17 SLC7A13 SLN SMARCA1 SMARCA2 SMC6 SMOC2 SMPDL3A SNCA SNX4 SOCS6 SORL1 SOX10 SOX14 SPAG5 SPATA18 SPINT2 SPOCK1 SPON2 SPX SREBF2 SRR SSBP4 ST14 ST3GAL6 ST6GALNAC5 ST7L STAT5B STEAP1B SV2A SYN1 SYT10 SYT12 TAS2R13 TBC1D5 TBXA2R TCEA2 TCF7L2 TEK TFB1M THBS2 TIMM44 TIMP2 TLE4 TLR1 TMEM217 TMEM39A TMEM71 TMPRSS11A TMPRSS6 TNFRSF18 TOMM70 TOPORS TPR TPT1 TRMT61A TRPC4 TRPC5 TRPM4 TSC22D3 TSEN2 TUBA4A TUBB4B TUBD1 TUBGCP4 TXN UBA5 UBD UBQLN1 UBXN6 UCHL1 UGT2B4 UNG UPP2 URM1 USP3 UTP18 UTS2 VAMP2 VCAM1 VCL VIP VPS16 VTI1A WDFY3 WFDC8 WFS1 WNT5B XCL2 XPO7 ZDHHC2 ZFP3 ZFPM2 ZFY ZFYVE26 ZFYVE28 ZMYND11 ZPBP2 ZSCAN2
Column: EMS117977-supplement-Supplementary_Data2.xlsx-6235_preselected_GeneSets-Unnamed_204
Caption: run the final BubbleMap analysis, we used a total of 24 selected gene sets (**Supplementary Data 2**)

Genes (617): AAMP AATF ABCB9 ABCC4 ACOX2 ACOXL ACSL1 ACSM5 ACTR1A ACVR2A ADAMTS19 ADGRG1 ADGRL4 ADRA1A AK4 AKT1 ALAS2 ALX4 ALYREF ANKRD39 ANXA1 ANXA3 ANXA6 AOC3 AP2S1 APOBEC1 AQP1 ARHGAP1 ARHGAP22 ARHGAP26 ARHGAP33 ARL4C ARL5B ARNT2 ARPC1B ASNSD1 ASPDH ASPHD1 ATAD3A ATF4 ATP13A2 ATP1B3 ATP2B4 ATP5IF1 ATP5PB ATP6V1A ATP7A AUH B3GAT3 B3GNT2 B4GALT3 BCAR1 BCAT1 BCL2 BEND6 BEST4 BIRC2 BLOC1S1 BLOC1S2 BNIP1 C1S C1orf35 C6orf89 CA6 CABLES1 CALD1 CALR CAND1 CAPRIN1 CAPZA1 CARTPT CASP3 CASQ2 CAST CAVIN2 CCDC107 CCDC172 CCL15 CCL5 CCNG2 CD151 CD300A CD40 CD86 CDC20B CDC37L1 CDC50A CDH16 CDH18 CDK6 CDK8 CEMIP CES5A CFAP206 CFLAR CHD9 CHMP3 CHRNA10 CHUK CLDN5 CLEC18C CLK1 CLMN CLSTN3 CNGA4 CNN2 CNTNAP4 COL16A1 COL1A1 COL23A1 COMMD1 COX8A CPEB4 CPT1A CRACR2A CREBL2 CRIP2 CRP CRTC2 CSK CSNK1A1 CSTF2T CTDSP1 CTSK CTSS CX3CL1 CXCR4 CYP26B1 DDR2 DDX17 DENND2B DHX58 DLG2 DMTN DNAJB9 DNAJC4 DNASE1L1 DNM3 DNTT DPYSL3 DSCAM DUSP3 DYRK2 DZANK1 E2F5 EDA2R EGFR EGLN1 EHD1 EHD4 EIF3A EIF5 ELMO2 ELOVL5 EML4 ENO2 EPN3 ERI3 ESRP1 ETS1 ETV1 EVA1B EYA1 F10 F11 FABP5 FADD FAM53C FBLN1 FBXO6 FES FGF7 FGFR1 FGR FKBP9 FLNB FNBP1L FOS FOSL1 FOXD1 FOXP2 FRMD4A FZD5 FZD6 FZD7 FZR1 GABRA1 GALNT3 GDA GLRA1 GPC3 GPR12 GPRASP2 GRAMD1B GRB2 GRIN1 GSC GTPBP4 GZMB H1-4 H2AC18 HAGH HARBI1 HAVCR2 HBG2 HCFC1R1 HDIP1 HDX HEATR1 HEPACAM HES1 HEXA HIC2 HIF1A HIPK2 HLA-B HLA-DPB1 HMOX1 HNRNPR HORMAD1 HOXB3 HOXB4 HOXB5 HOXB8 HOXC11 HOXD11 HOXD3 HPS5 HSPA8 ICOSLG ID2 ID4 IER2 IFI44 IFNA10 IFNA14 IGF1 IGF2BP1 IL15 IL17RB IL24 IL2RA IL5 IL6 IL6ST IMPA2 IMPDH2 INHA INPP5A ISL1 ITGA2B ITGA6 ITIH3 JADE1 JUN JUNB KANK4 KCND3 KCNMB1 KDM4C KHDRBS1 KHSRP KICS2 KIF20A KIF5B KLF6 KLHL36 KNL1 KPNA4 KRT16 KRT36 LAMB4 LAMP2 LAT LDB1 LDB2 LEF1 LGALSL LHFPL1 LHFPL2 LLGL2 LONRF3 LOXL4 LPCAT1 LRRN4CL LSM2 LTF LYAR MACROH2A1 MAP1A MAP2K2 MAPK7 MAPRE1 MBNL1 MC5R MCC MCM3 MCM4 MCM6 MDM2 MET METAP1 MGARP MGLL MICALL1 MN1 MRM1 MRPL15 MRPL3 MRPL46 MRPS11 MRPS26 MS4A4A MTARC1 MTERF4 MTF1 MTHFD2 MTMR12 MVP MXD1 MYCBP MYL9 MYLK MYO10 MYO1B N4BP2L2 NACC2 NBR1 NCOA2 NCOA4 NCS1 NDST2 NDUFA5 NDUFS2 NDUFS5 NEXN NF2 NFE2L3 NKRF NKX2-1 NLRP1 NOL4 NPEPPS NPR2 NPTX1 NR1H3 NRP2 NTN5 NUCLEOLIN NUP188 NUP62CL OAZ1 OAZ3 ODF2 OGDHL OMG OPTC OR5AR1 OR5W2 OR9Q2 OSBPL6 OSR2 OXR1 P2RX5 PABPN1 PAK1 PAK4 PARP10 PARP12 PARP6 PATL1 PAX6 PAX8 PCDH12 PCDH9 PCDHB12 PCDHGB5 PCNA PCSK1N PDE4C PDP1 PECAM1 PGF PGGHG PGRMC2 PHYKPL PIGC PIGV PIM1 PIN1 PIPOX PKM PKN3 PLA2G10 PLA2G2F PLA2G4B PLA2G5 PLEKHH3 PLPP3 PLXNA3 PMEPA1 PMPCB PNRC1 POFUT3 POLR1G POMP POU4F2 POU4F3 PPIH PPP1R15A PPP1R15B PPP1R3A PPP2R2A PRDM12 PRKAG2 PRKCE PROC PRPF3 PRR3 PRRX1 PRSS12 PRSS23 PSEN1 PSMA4 PSMB1 PSMB11 PSMC1 PSMC5 PSMD6 PSMD8 PSMG1 PSTPIP2 PTGER4 PTGR3 PTH1R PTK2B PTMA PTN PTPRZ1 PTX3 PURA RAB5IF RAD54B RASGRP3 RB1 RBKS RBM47 REG3G RGS2 RHOA RHOB RHOBTB3 RHOC RIMS1 RIPK1 RIPK2 RNASEL RNF152 RNF216 RNPS1 ROCK1 RPL12 RPL18 RPL28 RPL4 RPS12 RPS13 RPS14 RUNX3 S100A8 S100PBP SALL1 SAMHD1 SAMTOR SBF2 SCG2 SDHB SDHC SELE SELENOW SERPINA1 SERPINB5 SERPINB8 SEZ6L2 SFN SFRP4 SH3D19 SH3KBP1 SHANK2 SHC4 SHKBP1 SIAH2 SIAH3 SIK3 SIPA1L3 SIRPG SIX4 SKP1 SLC25A23 SLC25A32 SLC46A3 SLC4A11 SLC52A1 SLC5A3 SLC8B1 SLCO1B3 SMARCC1 SMC6 SMIM11 SMTN SNRPD2 SNX22 SNX5 SP7 SPATC1 SPCS2 SPDEF SPEF1 SPI1 SPINK5 SPINT2 SPRY4 SPSB1 SPTA1 SPTBN5 SPTSSA SRRM4 SRRT SSBP3 SSX5 ST13 ST8SIA4 STAR STAT2 STAT4 STIM2 STK17B STK39 STMN4 SUFU SULF2 SYCP3 SYNC SYP TAF11 TAX1BP1 TBCC TCIM TCP11L2 TEX101 TEX19 TH THBS1 THPO THY1 TIMELESS TIMP1 TINAGL1 TLK1 TLR2 TLR8 TM6SF2 TMBIM1 TMBIM4 TMEM154 TMEM164 TMEM47 TMEM71 TMEM8B TMEM95 TMPRSS11D TMX1 TNFRSF9 TNIK TNIP3 TOGARAM1 TPP2 TRIB1 TRIM3 TRIM33 TRPC6 TSC22D3 TSG101 TSPAN7 TTC1 TTPAL TUBGCP4 TYRO3 U2AF2 UBA52 UBE2B UBE2E1 UBE2H UBXN10 UGT2B28 UQCRB UTF1 VAMP5 VAV3 VIL1 VPS33B VPS53 VSNL1 WAS WNT5A XKR9 ZEB2 ZFX ZIC3 ZNF136 ZNF180 ZNF227 ZNF274 ZNF408 ZNF800 ZRANB2 ZSWIM8
Column: EMS117977-supplement-Supplementary_Data2.xlsx-6235_preselected_GeneSets-Unnamed_205
Caption: run the final BubbleMap analysis, we used a total of 24 selected gene sets (**Supplementary Data 2**)

Paper: PMC7610367 (part 5 of 42)
